Paper: PMC3098258
Source: Rummagene, which extracts columns of genes from supplementary tables. Genes are given as human symbols even where the study used another organism, and not in the table's order.

Column: pone.0019693.s012.xlsx-Community_composition-Human_genes_associated_with_disease_communities
Caption: **Dataset S1**  The first worksheet shows the compositions of Newman communities detected in the GPN at MP level 5 and in the disease-gene network (showing both human gene composition and mouse orthologue composition). The second worksheet shows the genes in the GPN communities that overlap with members of disease-gene communities, and the disease-gene communities they are members of.(XLSX)  Click here for additional data file
Genes (1346): A2M, A4GALT, ABCA1, ABCA12, ABCA3, ABCA4, ABCB11, ABCB4, ABCB7, ABCC8, ABCC9, ABCD1, ABCD3, ABCG5, ABCG8, ABL1, ABO, ACADL, ACADM, ACADS, ACAN, ACE, ACHE, ACSL4, ACSL6, ACTA1, ACTC1, ACTG1, ACTN4, ACVR1B, ACVR2B, ACVRL1, ADA, ADAMTS10, ADAMTS13, ADAMTS2, ADD1, ADGRV1, ADRA2C, ADRB1, ADRB2, ADRB3, AFF2, AGL, AGPAT2, AGPS, AGRP, AGT, AGTR1, AGTR2, AGXT, AHCY, AHI1, AICDA, AIPL1, AIRE, AK1, AKAP10, AKR1C2, AKT2, ALAD, ALAS2, ALDH4A1, ALG1, ALG12, ALG2, ALG3, ALG6, ALG8, ALOX12B, ALOX5, ALOX5AP, ALOXE3, ALS2, ALX4, AMELX, AMH, AMHR2, AMN, AMT, ANK1, ANK2, ANOS1, ANTXR2, AP3B1, APBB2, APC, APOA1, APOA2, APOA5, APOB, APOC2, APOC3, APOE, APOH, APP, APRT, APTX, AQP1, AQP2, AQP3, AR, ARG1, ARHGAP26, ARHGEF12, ARHGEF6, ARL11, ARL6, ARNT, ARSA, ARSL, ART4, ARX, ASL, ASPM, ASPN, ASS1, ATCAY, ATL1, ATM, ATP1A2, ATP1A3, ATP2B2, ATP6V0A4, ATP6V1B1, ATP7A, ATP8B1, ATPAF2, ATXN1, ATXN10, ATXN2, ATXN7, AVP, AVPR2, AXIN1, AXIN2, B3GALNT1, B4GALT1, B4GALT7, BAAT, BARD1, BAX, BBS1, BBS2, BBS4, BBS5, BBS7, BCAM, BCKDHB, BCL10, BCL2, BCOR, BCR, BCS1L, BDNF, BEST1, BFSP2, BLMH, BMP15, BMPR1A, BMPR1B, BPGM, BRAF, BRCA1, BRCA2, BRIP1, BSCL2, BSG, BSND, BTK, BTNL2, BUB1, BUB1B, C1QA, C1QB, C1QC, C1QTNF5, C1S, C2, C3, C4A, C4B, C6, C7, C8B, C9, CA2, CA4, CACNA1A, CACNA1F, CACNA1S, CACNB4, CALCA, CALCR, CAPN10, CAPN3, CARTPT, CASP10, CASP8, CASQ2, CASR, CAV3, CBFB, CBS, CCL5, CCM2, CCN6, CCND1, CCR5, CD2AP, CD36, CD3D, CD3E, CD3G, CD40, CD40LG, CD44, CD55, CDAN1, CDC73, CDH1, CDH23, CDH3, CDK4, CDK5RAP2, CDKL5, CDKN1C, CDKN2A, CDSN, CEMIP, CERKL, CETP, CFC1, CFH, CFI, CFTR, CHAT, CHEK2, CHIC2, CHRNA1, CHRNA4, CHRNB1, CHRNB2, CHRND, CHRNE, CHST3, CHST6, CIITA, CLCN1, CLCN2, CLCN5, CLCN7, CLCNKA, CLCNKB, CLDN14, CLDN16, CLINT1, CLN3, CLN5, CLN6, CLN8, CLRN1, CNBP, CNGA1, CNGA3, CNGB1, CNGB3, COCH, COG7, COL10A1, COL11A1, COL11A2, COL17A1, COL1A1, COL1A2, COL2A1, COL3A1, COL4A3, COL4A4, COL4A5, COL4A6, COL5A1, COL5A2, COL6A1, COL6A2, COL6A3, COL7A1, COL8A2, COL9A1, COL9A2, COL9A3, COMP, COMT, COX10, COX15, CP, CPAP, CPT1A, CPT2, CR1, CRB1, CRBN, CREBBP, CRELD1, CRTC1, CRX, CRYAA, CRYAB, CRYBA1, CRYBB1, CRYBB2, CRYGC, CRYGD, CRYM, CSF1R, CSF2RB, CSRP3, CST3, CSTB, CTLA4, CTNNB1, CUBN, CXCL12, CYB5A, CYB5R3, CYBA, CYBB, CYP11A1, CYP11B1, CYP1B1, CYP21A2, CYP2A7, CYP2C9, CYP2R1, CYP3A5, DBH, DBT, DCC, DCLRE1C, DCTN1, DCX, DDB2, DES, DGUOK, DHH, DIAPH1, DIAPH2, DISC1, DLC1, DLG3, DLG5, DLL3, DLX3, DMBT1, DMD, DMPK, DNAAF4, DNAH11, DNAH5, DNAI1, DNASE1, DNM2, DPAGT1, DPM1, DRD2, DRD5, DSG1, DSG4, DSP, DSPP, DTNBP1, DUOX2, DYSF, EBP, ECE1, EDA, EDAR, EDARADD, EDN3, EDNRA, EDNRB, EFHC1, EGFR, EGR2, EIF2B1, EIF2B2, EIF2B3, EIF2B4, EIF2B5, ELAC2, ELANE, ELN, ELOVL4, EMD, ENAM, ENG, ENPP1, EP300, EPB41, EPB42, EPHB2, EPHX1, EPHX2, EPM2A, EPOR, ERBB2, ERCC2, ERCC3, ERCC4, ERCC5, ERCC6, ERCC8, ESPN, ESR1, ETFA, ETFB, ETFDH, EVC, EVC2, EWSR1, EXT1, EXT2, EYA1, EYA4, F10, F11, F12, F13A1, F13B, F5, F7, F8, F9, FAH, FANCA, FANCB, FANCC, FANCD2, FANCE, FANCF, FANCG, FANCL, FANCM, FAS, FASLG, FBLN1, FBLN5, FBN1, FBXW4, FCGR2B, FCGR3A, FDXACB1, FGA, FGB, FGD1, FGF14, FGF23, FGFR1, FGFR2, FGFR3, FGFR4, FGG, FH, FKRP, FKTN, FLCN, FLNB, FLT3, FLT4, FOXC1, FOXC2, FOXE3, FOXL2, FOXO1, FOXP3, FRAS1, FREM2, FRZB, FSCN2, FSHR, FTL, FTSJ1, FUT1, FUT2, FUT3, FXYD2, FZD4, G6PC1, G6PD, GAA, GABBR2, GABRA1, GABRB3, GABRG2, GALNS, GALNT3, GATA1, GATA4, GBA1, GBE1, GC, GCDH, GCGR, GCH1, GCK, GCLC, GCLM, GCM2, GCNT2, GCSH, GDAP1, GDF5, GDI1, GDNF, GFAP, GFI1, GGCX, GHR, GHRHR, GHRL, GJA1, GJA3, GJA8, GJB1, GJB2, GJB3, GJB4, GJB6, GLB1, GLDC, GLO1, GLRA1, GLRB, GM2A, GMPS, GNAI2, GNAS, GNAT1, GNAT2, GNB3, GNE, GNMT, GNPAT, GNPTAB, GNPTG, GNRHR, GNS, GOLGA5, GP1BA, GP1BB, GP9, GPC3, GPD2, GPHN, GPI, GPR143, GRHL2, GRHPR, GRK1, GSDME, GSN, GSS, GTF2H5, GUCA1A, GUCY2D, GUSB, GYPB, GYPC, GYS2, H6PD, HADHA, HADHB, HAMP, HAVCR1, HBA2, HBB, HBD, HBG1, HBG2, HESX1, HEXA, HEXB, HFE, HJV, HK1, HLA-DQB1, HLA-DRB1, HMBS, HMCN1, HMGA2, HMGCL, HMGCS2, HNF1A, HNF1B, HNF4A, HNMT, HOXD10, HOXD13, HOXD4, HPD, HPS1, HPS3, HPS4, HPS5, HPS6, HRAS, HRG, HSD11B1, HSD11B2, HSD17B3, HSD3B7, HSF4, HSPB1, HSPB8, HSPD1, HTR2A, HTT, HYAL1, ICAM1, ICAM4, IDS, IDUA, IFNG, IFNGR1, IFNGR2, IGF1R, IGF2, IGF2R, IGHMBP2, IGLL1, IHH, IKBKG, IKZF1, IL10, IL12B, IL12RB1, IL13, IL1B, IL1RAPL1, IL1RN, IL2RG, IL4R, IL7R, IMPDH1, ING1, INS, INSR, INVS, IQCB1, IRF1, IRF4, IRS1, IRS2, ITGA2B, ITGA6, ITGA7, ITGB3, ITGB4, ITIH4, ITM2B, JAG1, JAK2, JAK3, JPH3, JRK, KCNA1, KCNE1, KCNE2, KCNE3, KCNH2, KCNJ1, KCNJ11, KCNJ2, KCNMA1, KCNMB1, KCNQ1, KCNQ2, KCNQ3, KCNQ4, KDM5C, KDR, KEL, KERA, KIAA0319, KIF1B, KIF21A, KIF5A, KIR3DL1, KISS1R, KIT, KL, KLF6, KLK4, KRAS, KRIT1, KRT1, KRT10, KRT12, KRT13, KRT14, KRT16, KRT17, KRT2, KRT3, KRT4, KRT5, KRT6A, KRT6B, KRT81, KRT86, KRT9, LAMA2, LAMA3, LAMB3, LAMC2, LAMP2, LARGE1, LCT, LDLR, LDLRAP1, LEFTY2, LEP, LEPR, LGALS2, LGI1, LHCGR, LHX3, LHX4, LIG4, LIM2, LIPI, LITAF, LMNA, LPP, LRAT, LRP5, LRPPRC, LRRC8A, LRRK2, LTA, LYZ, LZTS1, MAD1L1, MAML2, MAN2B1, MANBA, MANF, MAP3K8, MAPK8IP1, MASTL, MAT1A, MATN3, MC2R, MC3R, MC4R, MCC, MCCC1, MCCC2, MCFD2, MCM6, MCOLN1, MCPH1, ME2, MECOM, MECP2, MED13L, MEF2A, MEN1, MERTK, MESP2, MET, MFN2, MGAT2, MIF, MINPP1, MIP, MITF, MKKS, MLH1, MLH3, MLLT10, MLLT11, MLPH, MMAA, MMAB, MMP2, MMP3, MMUT, MN1, MOCS1, MOCS2, MPDU1, MPI, MPL, MPLKIP, MPO, MPZ, MRAP, MRE11, MS4A2, MSH2, MSH3, MSH6, MSR1, MSTN, MSX1, MSX2, MTHFD1, MTHFR, MTMR2, MTR, MTRR, MTTP, MUTYH, MXI1, MYBPC3, MYF6, MYH14, MYH2, MYH6, MYH7, MYH8, MYH9, MYL2, MYL3, MYLK2, MYO15A, MYO1A, MYO3A, MYO5A, MYO6, MYO7A, MYOC, MYOT, NAGLU, NBN, NCF2, NCOA4, NDN, NDP, NDRG1, NDUFS1, NDUFS2, NDUFS3, NDUFS4, NDUFS6, NDUFS7, NDUFS8, NDUFV1, NDUFV2, NEB, NECTIN1, NEFH, NEFL, NEU1, NEUROD1, NF1, NF2, NFKBIA, NFKBIL1, NGF, NHLRC1, NIPA1, NIPAL4, NKX2-5, NLGN3, NLGN4X, NME1, NOD2, NODAL, NOS2, NOS3, NPC1, NPHP1, NPHP3, NPHP4, NPHS2, NPM1, NPR2, NPSR1, NQO1, NR0B1, NR0B2, NR2E3, NR3C2, NR4A2, NR4A3, NRAS, NRL, NRTN, NSD1, NSD3, NSMF, NT5C3A, NTRK1, NTRK2, NUMA1, NUP214, NYX, OAS1, OCA2, OCRL, ODC1, OGG1, OLR1, OPA1, OPA3, OPHN1, OPN1LW, OPN1MW, OPN1SW, OPTN, OSTM1, OTOA, OTOF, P2RX1, P2RX7, P2RY12, PADI4, PAFAH1B1, PAH, PAK3, PARK7, PAX3, PAX6, PAX7, PAX8, PAX9, PAXIP1, PC, PCBD1, PCCA, PCCB, PCDH15, PCM1, PCSK1, PCSK9, PDCD1, PDCD10, PDE4D, PDE6A, PDE6B, PDGFB, PDGFRA, PDGFRL, PDHA1, PDHB, PDX1, PEX1, PEX10, PEX12, PEX13, PEX14, PEX16, PEX19, PEX2, PEX26, PEX3, PEX5, PEX6, PEX7, PFKM, PGAM2, PGK1, PHB1, PHEX, PHF11, PHKA1, PHKA2, PHKG2, PHOX2A, PHOX2B, PHYH, PICALM, PIK3CA, PIKFYVE, PINK1, PITX2, PITX3, PKD1, PKD2, PKHD1, PKLR, PKP1, PKP2, PLA2G2A, PLA2G7, PLAG1, PLAU, PLEC, PLEKHG4, PLN, PLOD1, PLP1, PML, PMM2, PMP22, PMS1, PMS2, POLG, POLH, POMC, POMT1, PON1, PON2, POR, POU1F1, POU3F4, POU4F3, POU6F2, PPARG, PPARGC1A, PPM1D, PPOX, PPP1R17, PPP1R3A, PPP2R1B, PPP2R2B, PPT1, PRCC, PRF1, PRKAG2, PRKAR1A, PRKCG, PRKCSH, PRKN, PRNP, PROC, PRODH, PRODH2, PROM1, PROP1, PRPF3, PRPF31, PRPF8, PRPH, PRPH2, PRSS1, PRSS12, PRX, PSAP, PSEN1, PSEN2, PTCH1, PTCH2, PTEN, PTF1A, PTGDR, PTGIS, PTH, PTH1R, PTPN1, PTPN11, PTPN12, PTPN22, PTPRC, PTPRJ, PTS, PYGL, QDPR, RAB27A, RAB3GAP1, RAB7A, RAD51, RAD54B, RAD54L, RAG1, RAG2, RAP1GDS1, RAPSN, RASA1, RB1, RB1CC1, RBBP8, RDH12, RDH5, RELN, REN, RET, RETN, RFX5, RFXAP, RGR, RHAG, RHCE, RHD, RHO, RLBP1, RNASEL, RNF139, RNF6, ROM1, ROR2, RP1, RP2, RP9, RPE65, RPGR, RPGRIP1, RPP38, RPS6KA3, RRAS2, RTN4R, RUNX1, RXFP2, RYR1, RYR2, SACS, SAG, SAT1, SBF2, SCGB1A1, SCGB3A2, SCN1A, SCN1B, SCN4A, SCN5A, SCNN1A, SCNN1B, SCNN1G, SDHA, SDHB, SDHC, SDHD, SEC63, SELENON, SELP, SERPINA1, SERPINA10, SERPIND1, SERPING1, SERPINI1, SETX, SFTPA1, SFTPB, SFTPC, SGCA, SGCB, SGCD, SGCE, SGCG, SGSH, SH2D1A, SH3TC2, SHH, SHOX, SIM1, SIX3, SIX6, SLC11A1, SLC11A2, SLC12A1, SLC14A1, SLC17A5, SLC19A3, SLC22A4, SLC25A13, SLC25A19, SLC25A22, SLC25A4, SLC26A2, SLC26A4, SLC26A5, SLC2A2, SLC2A4, SLC34A1, SLC35C1, SLC37A4, SLC3A1, SLC40A1, SLC45A2, SLC4A1, SLC4A4, SLC5A5, SLC67A1, SLC6A14, SLC6A4, SLC6A8, SLC7A9, SMAD4, SMN2, SMO, SMPD1, SMS, SNAI2, SNCA, SNCAIP, SNCB, SNRPN, SOD1, SOS1, SOX10, SOX18, SOX3, SPAST, SPG7, SPINK1, SPINK5, SPTA1, SPTB, SPTLC1, SQSTM1, SRC, SRY, SSTR5, SSX1, SSX2B, STAR, STAT1, STAT5B, STK11, STOX1, STRC, STS, SUCLA2, SUFU, SUMO4, SURF1, SYCP3, SYN1, SYN2, TAAR6, TACSTD2, TAL1, TAL2, TAP2, TAPBP, TAT, TBP, TBX22, TBXA2R, TCAP, TCIRG1, TDP1, TECTA, TEK, TERT, TF, TFE3, TFR2, TG, TGFBI, TGFBR1, TGFBR2, TGIF1, TGM1, THBD, THPO, THRA, THRB, TIMM8A, TJP2, TMC1, TMC6, TMC8, TMEM91, TMIE, TMPRSS3, TNF, TNFRSF10B, TNFRSF11A, TNFRSF11B, TNFSF4, TNNC1, TNNI2, TNNI3, TNNT1, TNNT2, TNNT3, TNXB, TOP1, TOP2A, TOR1A, TP53, TP63, TPI1, TPM1, TPM2, TPM3, TPO, TPP1, TRAPPC2, TREM2, TRIM24, TRIM32, TRIM33, TRPC6, TRPM6, TSC1, TSC2, TSG101, TSHB, TSHR, TSPAN7, TTC8, TTN, TTPA, TTR, TUBB3, TULP1, TWIST1, TYR, TYROBP, TYRP1, UBE3A, UCHL1, UCP1, UCP2, UCP3, UNC13D, UNG, UQCRB, UROD, UROS, USH1C, USH1G, USH2A, USP9Y, UTP4, VAPB, VCP, VDR, VEGFA, VHL, VKORC1, VSX1, VSX2, WAS, WHRN, WNK1, WNK4, WT1, WWOX, XG, XPA, XPC, XPNPEP2, XRCC3, ZBTB16, ZFHX3, ZFPM2, ZIC2, ZIC3, ZNF365, ZNF41, ZNF81
